Source: Rummagene, which extracts columns of genes from supplementary tables. Genes are given as human symbols even where the study used another organism, and not in the table's order.

Genes (29): PARP8, PKP4, GPRC5A, MUC1, CFB, CRK, PTK2, TNS3, ARHGAP35, AXL, ABI1, SHB, CDK1, PTK2B, NEDD9, EPHA1, TACR1, BCAR1, GIT1, DLG3, SHC1, ICAM3, IL36G, MON2, TNXB, NCK2, MYH11, EPHA4, KIAA1217
Column: v1.xml-Table_1-Protein

Paper: PMC3063420
